Paper: PMC12590826
Source: Rummagene, which extracts columns of genes from supplementary tables. Genes are given as human symbols even where the study used another organism, and not in the table's order.

Column: 13287_2025_4693_MOESM1_ESM.docx-1-mRNA
Genes (18): OTX2, FOXA2, SPRY1, LMX1A, NKX2-1, FOXG1, DKK3, HOXA2, CNPY1, ETV5, PAX6, GBX2, CALB1, KCNJ6, TH, NR4A2, EN1, SNCA
